Paper: PMC7720859
Source: Rummagene, which extracts columns of genes from supplementary tables. Genes are given as human symbols even where the study used another organism, and not in the table's order.

Column: v1.xml-Table_1-Gene_Name
Genes (6): KCNK16, ABCC8, KCNH6, KCNJ9, KCNJ11, SCN9A
